Paper: PMC13630703
Gene lists read by software from the paper's tables and supplementary files (Rummagene). Names were converted to human gene symbols, whatever the organism studied; row order is not kept.

Column: Table1.xlsx-Sheet1-Unnamed_7; Table2.xlsx-Antibodies-Unnamed_7; Table3.xlsx-Sheet1-Unnamed_7; Table4.xlsx-Reagents_and_assay_kits-Unnamed_7
Genes (1280): ABCA4, ABCF1, ABHD10, ACADM, ACADVL, ACAT1, ACAT2, ACIN1, ACLY, ACO2, ACOT7, ACTA1, ACTB, ACTBL2, ACTG1, ACTN1, ACTN2, ACTN3, ACTN4, ACTR1A, ACTR2, ACTR3, ACTR3B, ACTR3C, ACVR1B, ACVR1C, ACVRL1, ADCY5, ADD1, ADH5, ADPRHL1, ADRM1, AFAP1, AFAP1L1, AFF4, AFG3L2, AHCTF1, AHCY, AHCYL1, AHCYL2, AHNAK, AHSA1, AIFM1, AIMP1, AK1, AK2, AKAP12, AKAP6, AKR1A1, ALB, ALCAM, ALDH18A1, ALDH1A2, ALDH1A3, ALDH1B1, ALDH7A1, ALDOA, ALDOC, ALMS1, ALOX15B, ALPK2, ANKRD12, ANKRD36, ANKRD36B, ANKZF1, ANP32A, ANP32B, ANP32E, ANXA1, ANXA11, ANXA2, ANXA4, ANXA5, ANXA6, ANXA8, ANXA8L1, AP1B1, AP2A1, AP2A2, AP2B1, APEH, APEX1, API5, APRT, ARCN1, ARF1, ARF3, ARF4, ARHGAP11A-SCG5, ARHGAP30, ARHGDIA, ARHGEF17, ARHGEF4, ARL13B, ARL2, ARPC2, ASAP1, ASXL2, ASXL3, ATAD3A, ATIC, ATM, ATMIN, ATP1A1, ATP1A3, ATP2A1, ATP2A2, ATP2A3, ATP2B1, ATP2B3, ATP2B4, ATP5F1A, ATP5F1B, ATP5F1C, ATP5MF, ATP5PO, ATP6V0A1, ATP6V1A, ATP6V1B1, ATP6V1B2, ATP6V1D, ATP6V1E1, ATXN7L1, AZI2, B2M, BAHCC1, BANF1, BBS9, BBX, BCAS1, BCL11A, BCL11B, BCLAF1, BCOR, BLTP3A, BLVRB, BMPR1A, BMS1, BPTF, BRCA2, BRD10, BRDT, C1QBP, CA2, CACNA1C, CACNA1D, CACNB2, CACYBP, CAD, CALB1, CALM1, CALM2, CALM3, CALML3, CALR, CALU, CAMK2A, CAMK2B, CAND1, CANX, CAP1, CAPNS1, CAPZA2, CARMIL2, CARS1, CASTOR1, CAV1, CBX1, CBX3, CCAR2, CCDC124, CCDC14, CCDC15, CCDC150, CCDC30, CCDC40, CCDC60, CCNL1, CCT2, CCT3, CCT4, CCT5, CCT6A, CCT6B, CCT7, CCT8, CD9, CDC42, CDYL, CENATAC, CENPF, CEP104, CEP170, CEP192, CEP290, CEP89, CETN3, CFAP221, CFAP263, CFL1, CFL2, CHD8, CHMP4B, CHORDC1, CHP1, CILP, CIT, CKAP4, CKB, CKMT1A, CKMT1B, CKMT2, CLEC2L, CLIC1, CLIC4, CLTA, CLTC, CLTCL1, CMPK1, CMYA5, CNDP2, CNN2, CNN3, CNPY2, COL10A1, COL1A1, COPA, COPB1, COPB2, COPG1, COPG2, COPS3, COPZ1, CORO1C, CPED1, CPNE1, CPNE3, CPNE9, CPOX, CPQ, CRABP2, CRACDL, CRMP1, CRYZ, CS, CSE1L, CSTB, CTNNA1, CTNNB1, CTNND1, CTPS1, CUL4A, CUL4B, CUL9, CYB5B, CYB5R3, CYBB, CYC1, CYCS, CYRIB, CYTIP, DAG1, DARS1, DBN1, DCAF4, DCHS1, DCTN1, DCTN2, DCTPP1, DDB1, DDHD1, DDIAS, DDOST, DDT, DDTL, DDX1, DDX17, DDX21, DDX39A, DDX39B, DDX3X, DDX4, DDX47, DDX5, DDX6, DHRS7, DHX15, DHX29, DHX57, DHX9, DLAT, DLD, DLG1, DLGAP5, DLST, DMXL1, DNAAF8, DNAH1, DNAH12, DNAH2, DNAH8, DNAJB4, DNAJC11, DNM1, DNM1L, DNM2, DNM3, DNMBP, DNMT1, DOCK5, DOCK6, DOCK7, DOP1B, DPYSL2, DPYSL3, DRG1, DSTN, DTHD1, DUSP11, DYNC1H1, EBLN1, ECH1, ECI1, ECI2, EDC4, EEF1A1, EEF1A2, EEF1B2, EEF1D, EEF1E1, EEF1G, EFCAB13, EFCAB14, EHD4, EIF2AK2, EIF2S1, EIF2S2, EIF2S3, EIF2S3B, EIF3A, EIF3C, EIF3CL, EIF3E, EIF3F, EIF3G, EIF3I, EIF3J, EIF4A1, EIF4A2, EIF4A3, EIF4G3, EIF4H, EIF5A, EIF5A2, EIF5AL1, EIF6, ELAVL1, ELMO3, EML2, EML6, ENO1, ENO2, ENO3, ENOPH1, ENTPD4, EPG5, EPHB2, EPPK1, EPRS1, EPS8, ERAP2, ERCC6L2, ERH, ERP29, ESYT1, ESYT2, ETF1, ETFA, ETFB, EXPH5, EZR, FABP5, FAM111A, FARSA, FARSB, FASN, FAT4, FAU, FBH1, FBL, FBLIM1, FBLL1, FBXO21, FBXO39, FDXR, FH, FHAD1, FHIP2B, FHL1, FKBP1A, FKBP4, FKBP5, FLNA, FLNB, FLNC, FNBP1, FNDC3B, FRYL, FSCN1, FTCD, FUBP1, G6PD, GANAB, GAPDHS, GARS1, GART, GCLC, GCN1, GDA, GDAP1L1, GDI1, GDI2, GEMIN4, GFAP, GFPT1, GIGYF2, GLB1, GLO1, GLOD4, GLRX, GLUD1, GLUD2, GNAI1, GNAO1, GNB1, GNB2, GOT1, GPALPP1, GPI, GPM6A, GPX7, GRID1, GRIN2C, GRIPAP1, GRPEL1, GSN, GSPT1, GSR, GSS, GSTK1, GSTO1, GSTP1, H1-2, H1-3, H1-4, H2AC1, H2AC20, H2AC21, H2AX, H2AZ1, H2AZ2, H2BC12, H2BC12L, H2BC13, H2BC14, H2BC15, H2BC18, H2BC5, H2BC9, HADHA, HADHB, HARS1, HARS2, HBA1, HBA2, HBB, HBD, HBE1, HBG1, HBG2, HCFC2, HDAC5, HDLBP, HEATR1, HEBP2, HELZ2, HEPH, HERC1, HERC2, HEXB, HK1, HM13, HMBS, HMCN1, HMGA1, HMGB1, HMGB3, HMGCR, HNRNPA0, HNRNPA1, HNRNPA1L2, HNRNPA1L3, HNRNPA2B1, HNRNPA3, HNRNPAB, HNRNPC, HNRNPCL1, HNRNPCL2, HNRNPCL3, HNRNPCL4, HNRNPD, HNRNPDL, HNRNPF, HNRNPH1, HNRNPH2, HNRNPK, HNRNPM, HNRNPR, HNRNPU, HNRNPUL1, HPCA, HPCAL1, HPCAL4, HPRT1, HSD17B4, HSDL2, HSP90AA1, HSP90B1, HSPA12A, HSPA1A, HSPA1B, HSPA2, HSPA4, HSPA8, HSPA9, HSPB1, HSPD1, HSPE1, HSPE1-MOB4, HSPH1, HYOU1, ICE1, IDH3B, IDI1, IFT38, IGF2BP2, ILF2, ILF3, IMMT, IMPDH2, INPP1, INSR, INSRR, IPO5, IPO7, IPO9, IQGAP1, IQGAP2, IQSEC2, IRX2, ISG15, ISYNA1, ITCH, ITGAD, ITGAX, ITGB1, ITGB4, ITPRID2, JADE3, JAKMIP1, JAKMIP3, JUP, KANK2, KANSL2, KARS1, KDM3B, KDM5C, KHDRBS1, KHDRBS3, KHSRP, KIAA1210, KIAA1328, KIF18A, KIF27, KIF5A, KIF5B, KIF5C, KMT2A, KMT2D, KPNA1, KPNA3, KPNA5, KPNA6, KPNB1, KRT13, KRT14, KRT15, KRT16, KRT17, KRT18, KRT19, KRT6A, KRT6B, KRT6C, KRT7, KRT75, KRT8, KRT80, L3MBTL4, LACTB2, LAMA1, LAMP1, LAMP2, LARS1, LAS1L, LDHA, LDHAL6A, LDHB, LEMD2, LETM1, LGALS1, LGALS3BP, LHCGR, LIG1, LIMA1, LMNA, LMNB1, LMNB2, LOC100288966, LONP1, LRPPRC, LRRC47, LRRC59, LSM3, LTA4H, LZTS3, MACF1, MACROH2A1, MAGEB2, MALRD1, MANF, MAP1B, MAP3K11, MAP4, MARS1, MAT2B, MATR3, MBP, MCM3, MDH1, MDH2, MED12, MGAT2, MIA3, MICALL2, MIF, MMEL1, MOGS, MROH7, MRPL12, MSH5, MSN, MTCL1, MTERF4, MTHFD1, MTHFD1L, MTO1, MTOR, MUC16, MVP, MYCBP2, MYCBPAP, MYG1, MYH1, MYH10, MYH13, MYH14, MYH16, MYH2, MYH3, MYH4, MYH7, MYL12A, MYL12B, MYL3, MYL6, MYO1D, MYO1E, MYO5C, MYO6, MYO9A, MYOF, MYOM3, NAA10, NAA15, NACA, NACC2, NAMPT, NAP1L1, NAPG, NASP, NCAPH, NCDN, NDUFA5, NDUFS1, NDUFS2, NDUFV1, NEBL, NEDD8, NEFM, NENF, NEXN, NFKBIL1, NGDN, NIN, NIPBL, NLN, NLRP12, NLRX1, NME1, NME1-NME2, NME2, NMT2, NOLC1, NOMO1, NOMO2, NOMO3, NOP56, NOP58, NOTCH1, NPEPPS, NPHP3, NPM1, NPM3, NPRL2, NSD1, NSDHL, NSF, NUCB1, NUCLEOLIN, NUDT5, NUMA1, NUMBL, NUP107, NUP210L, NWD2, OAS2, OAT, OBSCN, ODF2L, OLA1, OSBPL8, OSTC, P4HB, PA2G4, PABPC1, PABPC1L, PABPC4, PABPN1, PAFAH1B2, PAFAH1B3, PAICS, PALM2AKAP2, PAM, PARK7, PARP1, PCBP1, PCBP2, PCDHB13, PCDHB8, PCDHGC5, PCLO, PCNA, PCNX1, PDAP1, PDCD11, PDCD5, PDCD6IP, PDHB, PDIA3, PDIA4, PDIA6, PDK3, PDZD7, PDZD8, PEA15, PEBP1, PEPD, PFDN5, PFDN6, PFKFB2, PFKP, PFN1, PGAM1, PGAM2, PGAM4, PGK1, PGK2, PHB1, PHB2, PHGDH, PHIP, PHLDB1, PICALM, PIP4K2A, PIP4K2B, PKLR, PKM, PKP2, PLCL1, PLEC, PLEKHA5, PLIN3, PLP1, PLXND1, PMPCB, PNP, POP1, POTEB2, POTEB3, POTEC, POTED, POTEE, POTEF, POTEH, POTEI, POTEJ, POTEM, PPA1, PPA2, PPIA, PPIAL4A, PPIAL4C, PPIAL4D, PPIAL4E, PPIAL4F, PPIAL4G, PPIAL4H, PPIB, PPID, PPM1G, PPP1CA, PPP1CB, PPP1R12C, PPP1R21, PPP2R1A, PPP2R1B, PPP4R4, PRDX1, PRDX2, PRDX3, PRDX4, PRDX5, PRDX6, PRKDC, PROCA1, PRORP, PRPF8, PSAP, PSMA4, PSMA5, PSMA6, PSMA7, PSMA8, PSMB2, PSMB3, PSMB6, PSMC2, PSMC3, PSMC6, PSMD1, PSMD11, PSMD12, PSMD2, PSMD3, PSMD4, PSMD5, PSMD6, PSMD7, PSME1, PSME2, PSMG1, PTBP1, PTGES3, PTGFRN, PTMA, PUF60, PXN, PYCR1, PYCR2, PYGL, PZP, QARS1, QRICH1, RAB10, RAB11A, RAB11B, RAB11FIP1, RAB11FIP3, RAB14, RAB1A, RAB1B, RAB2A, RAB35, RAB7A, RAC2, RAC3, RACK1, RAD51, RALY, RAN, RANBP2, RANBP3L, RAP1A, RAP1B, RAP1GDS1, RAP2A, RAP2B, RAP2C, RARS1, RASGEF1B, RBBP7, RBMX, RBMXL1, RBMXL2, RBMXL3, RCC2, RCN1, RECK, REEP6, RGPD1, RGPD2, RGPD3, RGPD4, RGPD6, RGPD8, RGS6, RHOA, RHOC, RIMS2, RNF31, RNH1, ROR1, RORC, ROS1, RPL10A, RPL11, RPL12, RPL13A, RPL14, RPL15, RPL17, RPL17-C18orf32, RPL18, RPL18A, RPL22, RPL22L1, RPL23, RPL26, RPL26L1, RPL27A, RPL3, RPL30, RPL31, RPL32, RPL38, RPL4, RPL6, RPL9, RPLP0, RPLP1, RPLP2, RPN1, RPN2, RPS10, RPS10-NUDT3, RPS12, RPS13, RPS14, RPS15A, RPS16, RPS19, RPS2, RPS21, RPS23, RPS25, RPS27A, RPS28, RPS3, RPS3A, RPS4X, RPS5, RPS6, RPS7, RPS8, RPSA, RPSA2, RRBP1, RTN4, RUSF1, RUVBL1, RUVBL2, S100A10, S100A11, S100A6, SAMD9L, SAR1A, SAR1B, SARS1, SASH1, SATB1, SBDS, SCN2A, SCN4A, SCN8A, SDHA, SEC22B, SEC23A, SEMA3A, SEPTIN11, SEPTIN14, SEPTIN2, SEPTIN6, SEPTIN7, SEPTIN8, SEPTIN9, SERAC1, SERBP1, SERINC3, SERPINA2, SERPINB1, SERPINB5, SERPINB9, SERPINH1, SET, SETD5, SETSIP, SF3A1, SF3B1, SF3B2, SFMBT1, SFN, SGK2, SH3GL2, SH3KBP1, SHANK1, SHMT2, SHTN1, SLC1A2, SLC1A3, SLC1A5, SLC25A12, SLC25A27, SLC25A3, SLC25A31, SLC25A4, SLC25A5, SLC25A6, SLC35F5, SLC3A2, SLC41A2, SLC4A2, SLF1, SMARCC2, SMC5, SMTN, SNAP91, SNCA, SNCB, SNRNP200, SNRNP70, SNRPA1, SNRPB, SNRPG, SNW1, SNX8, SOD1, SON, SORBS2, SP100, SP140, SP140L, SPEG, SPR, SPTAN1, SPTBN1, SPTBN4, SQOR, SRP14, SRP68, SRPRA, SRRM1, SRRM2, SRSF1, SRSF10, SRSF4, SRSF5, SRSF6, SSBP1, SSRP1, ST13, STAG1, STAG3, STIP1, STK24, STK39, STMN1, STOML2, STRBP, STRIP1, STRN, STX1B, STXBP1, STXBP2, SUCLG2, SUGT1, SUN2, SUPT16H, SV2B, SVIL, SYN1, SYNCRIP, SYNE1, SYP, SYT1, TAF1, TAF11L8, TAF1L, TALDO1, TANC1, TARS1, TBATA, TBC1D2, TBC1D8B, TBCD, TCP1, TET1, TET3, TF, TFAP2A, TFCP2, TGFBR1, THOC5, THRAP3, TIAM1, TIMM44, TKT, TLN1, TMF1, TMOD3, TMPO, TMSB10, TMX1, TNPO1, TNS3, TOR1AIP1, TP53I11, TPD52, TPD52L2, TPI1, TPM1, TPM2, TPM3, TPM4, TPR, TPT1, TRANK1, TRAP1, TRIM2, TRIM28, TRIM4, TRIP4, TRMT11, TRRAP, TSN, TTC13, TTC3, TTLL12, TTLL4, TTN, TUBA1A, TUBA4A, TUBB3, TUBB4A, TUBB6, TUFM, TXLNA, TXN, TXNRD1, TYK2, TYMP, U2AF1, U2AF1L4, UBA1, UBA3, UBA52, UBAP2L, UBB, UBC, UBE2L3, UBE2L5, UBE2N, UBE2O, UBQLNL, UCHL1, UFM1, UGDH, UNC45A, UQCRC1, UQCRC2, USH2A, USO1, USP14, USP25, USP26, USP36, USP39, USP5, UTS2, VAPA, VAPB, VARS1, VCL, VCP, VDAC1, VDAC2, VDAC3, VEPH1, VPS35, VSNL1, VTA1, VWA8, WARS1, WASHC2A, WASHC2C, WDR1, WDR19, WDR3, WDR44, WDR87, WNT8A, XIRP2, XPNPEP1, XPNPEP3, XPO1, XRCC1, XRCC5, XRCC6, XRN1, YBX1, YBX2, YBX3, YWHAB, YWHAE, YWHAG, YWHAH, YWHAQ, YWHAZ, ZBED11, ZBED8L, ZC3H15, ZFP90, ZKSCAN7, ZNF219, ZNF25, ZNF343, ZNF35, ZNF462, ZNF488, ZNF490, ZNF516, ZNF536, ZNF609, ZNF667, ZNF852, ZNG1B, ZNG1C, ZNG1E, ZNG1F, ZSWIM8

Column: Table5.xlsx-Sheet1-Gene_Names_primary
Genes (1291): ABCA4, ABCF1, ABHD10, ACADM, ACADVL, ACAT1, ACAT2, ACIN1, ACLY, ACO2, ACOT7, ACTA1, ACTB, ACTBL2, ACTG1, ACTN1, ACTN2, ACTN3, ACTN4, ACTR1A, ACTR2, ACTR3, ACTR3B, ACTR3C, ACVR1B, ACVR1C, ACVRL1, ADCY5, ADD1, ADH5, ADPRHL1, ADRM1, AFAP1, AFAP1L1, AFF4, AFG3L2, AHCTF1, AHCY, AHCYL1, AHCYL2, AHNAK, AHSA1, AIFM1, AIMP1, AK1, AK2, AKAP12, AKAP6, AKR1A1, ALB, ALCAM, ALDH18A1, ALDH1A2, ALDH1A3, ALDH1B1, ALDH7A1, ALDOA, ALDOC, ALMS1, ALOX15B, ALPK2, ANKRD12, ANKRD36, ANKRD36B, ANKZF1, ANP32A, ANP32B, ANP32E, ANXA1, ANXA11, ANXA2, ANXA4, ANXA5, ANXA6, ANXA8, ANXA8L1, AP1B1, AP2A1, AP2A2, AP2B1, APEH, APEX1, API5, APRT, ARCN1, ARF1, ARF3, ARF4, ARHGAP11A-SCG5, ARHGAP30, ARHGDIA, ARHGEF17, ARHGEF4, ARL13B, ARL2, ARPC2, ASAP1, ASXL2, ASXL3, ATAD3A, ATIC, ATM, ATMIN, ATP1A1, ATP1A3, ATP2A1, ATP2A2, ATP2A3, ATP2B1, ATP2B3, ATP2B4, ATP5F1A, ATP5F1B, ATP5F1C, ATP5MF, ATP5PO, ATP6V0A1, ATP6V1A, ATP6V1B1, ATP6V1B2, ATP6V1D, ATP6V1E1, ATXN7L1, AZI2, B2M, BAHCC1, BANF1, BBS9, BBX, BCAS1, BCL11A, BCL11B, BCLAF1, BCOR, BLTP3A, BLVRB, BMPR1A, BMS1, BPTF, BRCA2, BRD10, BRDT, C1QBP, CA2, CACNA1C, CACNA1D, CACNB2, CACYBP, CAD, CALB1, CALM1, CALM2, CALM3, CALML3, CALR, CALU, CAMK2A, CAMK2B, CAND1, CANX, CAP1, CAPNS1, CAPZA2, CARMIL2, CARS1, CASTOR1, CAV1, CBX1, CBX3, CCAR2, CCDC124, CCDC14, CCDC15, CCDC150, CCDC30, CCDC40, CCDC60, CCNL1, CCT2, CCT3, CCT4, CCT5, CCT6A, CCT6B, CCT7, CCT8, CD9, CDC42, CDYL, CENATAC, CENPF, CEP104, CEP170, CEP192, CEP290, CEP89, CETN3, CFAP221, CFAP263, CFL1, CFL2, CHD8, CHMP4B, CHORDC1, CHP1, CILP, CIT, CKAP4, CKB, CKMT1A, CKMT1B, CKMT2, CLEC2L, CLIC1, CLIC4, CLTA, CLTC, CLTCL1, CMPK1, CMYA5, CNDP2, CNN2, CNN3, CNPY2, COL10A1, COL1A1, COPA, COPB1, COPB2, COPG1, COPG2, COPS3, COPZ1, CORO1C, CPED1, CPNE1, CPNE3, CPNE9, CPOX, CPQ, CRABP2, CRACDL, CRMP1, CRYZ, CS, CSE1L, CSTB, CTNNA1, CTNNB1, CTNND1, CTPS1, CUL4A, CUL4B, CUL9, CYB5B, CYB5R3, CYBB, CYC1, CYCS, CYRIB, CYTIP, DAG1, DARS1, DBN1, DCAF4, DCHS1, DCTN1, DCTN2, DCTPP1, DDB1, DDHD1, DDIAS, DDOST, DDT, DDTL, DDX1, DDX17, DDX21, DDX39A, DDX39B, DDX3X, DDX4, DDX47, DDX5, DDX6, DHRS7, DHX15, DHX29, DHX57, DHX9, DLAT, DLD, DLG1, DLGAP5, DLST, DMXL1, DNAAF8, DNAH1, DNAH12, DNAH2, DNAH8, DNAJB4, DNAJC11, DNM1, DNM1L, DNM2, DNM3, DNMBP, DNMT1, DOCK5, DOCK6, DOCK7, DOP1B, DPYSL2, DPYSL3, DRG1, DSTN, DTHD1, DUSP11, DYNC1H1, EBLN1, ECH1, ECI1, ECI2, EDC4, EEF1A1, EEF1A2, EEF1B2, EEF1D, EEF1E1, EEF1G, EEF2, EFCAB13, EFCAB14, EHD4, EIF2AK2, EIF2S1, EIF2S2, EIF2S3, EIF2S3B, EIF3A, EIF3C, EIF3CL, EIF3E, EIF3F, EIF3G, EIF3I, EIF3J, EIF4A1, EIF4A2, EIF4A3, EIF4G3, EIF4H, EIF5A, EIF5A2, EIF5AL1, EIF6, ELAVL1, ELMO3, EML2, EML6, ENO1, ENO2, ENO3, ENOPH1, ENTPD4, EPG5, EPHB2, EPPK1, EPRS1, EPS8, ERAP2, ERCC6L2, ERH, ERP29, ESYT1, ESYT2, ETF1, ETFA, ETFB, EXPH5, EZR, FABP5, FAM111A, FARSA, FARSB, FASN, FAT4, FAU, FBH1, FBL, FBLIM1, FBLL1, FBXO21, FBXO39, FDXR, FH, FHAD1, FHIP2B, FHL1, FKBP1A, FKBP4, FKBP5, FLNA, FLNB, FLNC, FNBP1, FNDC3B, FRYL, FSCN1, FTCD, FUBP1, G6PD, GANAB, GAPDH, GAPDHS, GARS1, GART, GCLC, GCN1, GDA, GDAP1L1, GDI1, GDI2, GEMIN4, GFAP, GFPT1, GIGYF2, GLB1, GLO1, GLOD4, GLRX, GLUD1, GLUD2, GNAI1, GNAO1, GNB1, GNB2, GOT1, GPALPP1, GPI, GPM6A, GPX7, GRID1, GRIN2C, GRIPAP1, GRPEL1, GSN, GSPT1, GSR, GSS, GSTK1, GSTO1, GSTP1, H1-2, H1-3, H1-4, H2AC1, H2AC20, H2AC21, H2AX, H2AZ1, H2AZ2, H2BC12, H2BC12L, H2BC13, H2BC14, H2BC15, H2BC18, H2BC5, H2BC9, HADHA, HADHB, HARS1, HARS2, HBA1, HBA2, HBB, HBD, HBE1, HBG1, HBG2, HCFC2, HDAC5, HDLBP, HEATR1, HEBP2, HELZ2, HEPH, HERC1, HERC2, HEXB, HK1, HM13, HMBS, HMCN1, HMGA1, HMGB1, HMGB3, HMGCR, HNRNPA0, HNRNPA1, HNRNPA1L2, HNRNPA1L3, HNRNPA2B1, HNRNPA3, HNRNPAB, HNRNPC, HNRNPCL1, HNRNPCL2, HNRNPCL3, HNRNPCL4, HNRNPD, HNRNPDL, HNRNPF, HNRNPH1, HNRNPH2, HNRNPK, HNRNPM, HNRNPR, HNRNPU, HNRNPUL1, HPCA, HPCAL1, HPCAL4, HPRT1, HSD17B4, HSDL2, HSP90AA1, HSP90AB1, HSP90B1, HSPA12A, HSPA1A, HSPA1B, HSPA2, HSPA4, HSPA5, HSPA8, HSPA9, HSPB1, HSPD1, HSPE1, HSPE1-MOB4, HSPH1, HYOU1, ICE1, IDH3B, IDI1, IFT38, IGF2BP2, ILF2, ILF3, IMMT, IMPDH2, INPP1, INSR, INSRR, IPO5, IPO7, IPO9, IQGAP1, IQGAP2, IQSEC2, IRX2, ISG15, ISYNA1, ITCH, ITGAD, ITGAX, ITGB1, ITGB4, ITPRID2, JADE3, JAKMIP1, JAKMIP3, JUP, KANK2, KANSL2, KARS1, KDM3B, KDM5C, KHDRBS1, KHDRBS3, KHSRP, KIAA1210, KIAA1328, KIF18A, KIF27, KIF5A, KIF5B, KIF5C, KMT2A, KMT2D, KPNA1, KPNA3, KPNA5, KPNA6, KPNB1, KRT13, KRT14, KRT15, KRT16, KRT17, KRT18, KRT19, KRT6A, KRT6B, KRT6C, KRT7, KRT75, KRT8, KRT80, L3MBTL4, LACTB2, LAMA1, LAMP1, LAMP2, LARS1, LAS1L, LDHA, LDHAL6A, LDHB, LEMD2, LETM1, LGALS1, LGALS3BP, LHCGR, LIG1, LIMA1, LMNA, LMNB1, LMNB2, LOC100288966, LONP1, LRPPRC, LRRC47, LRRC59, LSM3, LTA4H, LZTS3, MACF1, MACROH2A1, MAGEB2, MALRD1, MANF, MAP1B, MAP3K11, MAP4, MARS1, MAT2B, MATR3, MBP, MCM3, MDH1, MDH2, MED12, MGAT2, MIA3, MICALL2, MIF, MMEL1, MOGS, MROH7, MRPL12, MSH5, MSN, MTCL1, MTERF4, MTHFD1, MTHFD1L, MTO1, MTOR, MUC16, MVP, MYCBP2, MYCBPAP, MYG1, MYH1, MYH10, MYH13, MYH14, MYH16, MYH2, MYH3, MYH4, MYH7, MYH9, MYL12A, MYL12B, MYL3, MYL6, MYO1D, MYO1E, MYO5C, MYO6, MYO9A, MYOF, MYOM3, NAA10, NAA15, NACA, NACC2, NAMPT, NAP1L1, NAPG, NASP, NCAPH, NCDN, NDUFA5, NDUFS1, NDUFS2, NDUFV1, NEBL, NEDD8, NEFM, NENF, NEXN, NFKBIL1, NGDN, NIN, NIPBL, NLN, NLRP12, NLRX1, NME1, NME1-NME2, NME2, NMT2, NOLC1, NOMO1, NOMO2, NOMO3, NOP56, NOP58, NOTCH1, NPEPPS, NPHP3, NPM1, NPM3, NPRL2, NSD1, NSDHL, NSF, NUCB1, NUCLEOLIN, NUDT5, NUMA1, NUMBL, NUP107, NUP210L, NWD2, OAS2, OAT, OBSCN, ODF2L, OLA1, OSBPL8, OSTC, P4HB, PA2G4, PABPC1, PABPC1L, PABPC4, PABPN1, PAFAH1B2, PAFAH1B3, PAICS, PALM2AKAP2, PAM, PARK7, PARP1, PCBP1, PCBP2, PCDHB13, PCDHB8, PCDHGC5, PCLO, PCNA, PCNX1, PDAP1, PDCD11, PDCD5, PDCD6IP, PDHB, PDIA3, PDIA4, PDIA6, PDK3, PDZD7, PDZD8, PEA15, PEBP1, PEPD, PFDN5, PFDN6, PFKFB2, PFKP, PFN1, PGAM1, PGAM2, PGAM4, PGK1, PGK2, PHB1, PHB2, PHGDH, PHIP, PHLDB1, PICALM, PIP4K2A, PIP4K2B, PKLR, PKM, PKP2, PLCL1, PLEC, PLEKHA5, PLIN3, PLP1, PLXND1, PMPCB, PNP, POP1, POTEB2, POTEB3, POTEC, POTED, POTEE, POTEF, POTEH, POTEI, POTEJ, POTEM, PPA1, PPA2, PPIA, PPIAL4A, PPIAL4C, PPIAL4D, PPIAL4E, PPIAL4F, PPIAL4G, PPIAL4H, PPIB, PPID, PPM1G, PPP1CA, PPP1CB, PPP1R12C, PPP1R21, PPP2R1A, PPP2R1B, PPP4R4, PRDX1, PRDX2, PRDX3, PRDX4, PRDX5, PRDX6, PRKDC, PROCA1, PRORP, PRPF8, PSAP, PSMA4, PSMA5, PSMA6, PSMA7, PSMA8, PSMB2, PSMB3, PSMB6, PSMC2, PSMC3, PSMC6, PSMD1, PSMD11, PSMD12, PSMD2, PSMD3, PSMD4, PSMD5, PSMD6, PSMD7, PSME1, PSME2, PSMG1, PTBP1, PTGES3, PTGFRN, PTMA, PUF60, PXN, PYCR1, PYCR2, PYGL, PZP, QARS1, QRICH1, RAB10, RAB11A, RAB11B, RAB11FIP1, RAB11FIP3, RAB14, RAB1A, RAB1B, RAB2A, RAB35, RAB7A, RAC2, RAC3, RACK1, RAD51, RALY, RAN, RANBP2, RANBP3L, RAP1A, RAP1B, RAP1GDS1, RAP2A, RAP2B, RAP2C, RARS1, RASGEF1B, RBBP7, RBMX, RBMXL1, RBMXL2, RBMXL3, RCC2, RCN1, RECK, REEP6, RGPD1, RGPD2, RGPD3, RGPD4, RGPD6, RGPD8, RGS6, RHOA, RHOC, RIMS2, RNF31, RNH1, ROR1, RORC, ROS1, RPL10A, RPL11, RPL12, RPL13A, RPL14, RPL15, RPL17, RPL17-C18orf32, RPL18, RPL18A, RPL22, RPL22L1, RPL23, RPL26, RPL26L1, RPL27A, RPL3, RPL30, RPL31, RPL32, RPL38, RPL4, RPL6, RPL9, RPLP0, RPLP1, RPLP2, RPN1, RPN2, RPS10, RPS10-NUDT3, RPS12, RPS13, RPS14, RPS15A, RPS16, RPS19, RPS2, RPS21, RPS23, RPS25, RPS27A, RPS28, RPS3, RPS3A, RPS4X, RPS5, RPS6, RPS7, RPS8, RPSA, RPSA2, RRBP1, RTN4, RUSF1, RUVBL1, RUVBL2, S100A10, S100A11, S100A6, SAMD9L, SAR1A, SAR1B, SARS1, SASH1, SATB1, SBDS, SCN2A, SCN4A, SCN8A, SDHA, SEC22B, SEC23A, SEMA3A, SEPTIN11, SEPTIN14, SEPTIN2, SEPTIN6, SEPTIN7, SEPTIN8, SEPTIN9, SERAC1, SERBP1, SERINC3, SERPINA2, SERPINB1, SERPINB5, SERPINB9, SERPINH1, SET, SETD5, SETSIP, SF3A1, SF3B1, SF3B2, SFMBT1, SFN, SGK2, SH3GL2, SH3KBP1, SHANK1, SHMT2, SHTN1, SLC1A2, SLC1A3, SLC1A5, SLC25A12, SLC25A27, SLC25A3, SLC25A31, SLC25A4, SLC25A5, SLC25A6, SLC35F5, SLC3A2, SLC41A2, SLC4A2, SLF1, SMARCC2, SMC5, SMTN, SNAP91, SNCA, SNCB, SNRNP200, SNRNP70, SNRPA1, SNRPB, SNRPG, SNW1, SNX8, SOD1, SON, SORBS2, SP100, SP140, SP140L, SPEG, SPR, SPTAN1, SPTBN1, SPTBN4, SQOR, SRP14, SRP68, SRPRA, SRRM1, SRRM2, SRSF1, SRSF10, SRSF4, SRSF5, SRSF6, SSBP1, SSRP1, ST13, STAG1, STAG3, STIP1, STK24, STK39, STMN1, STOML2, STRBP, STRIP1, STRN, STX1B, STXBP1, STXBP2, SUCLG2, SUGT1, SUN2, SUPT16H, SV2B, SVIL, SYN1, SYNCRIP, SYNE1, SYP, SYT1, TAF1, TAF11L8, TAF1L, TALDO1, TANC1, TARS1, TBATA, TBC1D2, TBC1D8B, TBCD, TCP1, TET1, TET3, TF, TFAP2A, TFCP2, TGFBR1, THOC5, THRAP3, TIAM1, TIMM44, TKT, TLN1, TMF1, TMOD3, TMPO, TMSB10, TMX1, TNPO1, TNS3, TOR1AIP1, TP53I11, TPD52, TPD52L2, TPI1, TPM1, TPM2, TPM3, TPM4, TPR, TPT1, TRANK1, TRAP1, TRIM2, TRIM28, TRIM4, TRIP4, TRMT11, TRRAP, TSN, TTC13, TTC3, TTLL12, TTLL4, TTN, TUBA1A, TUBA3C, TUBA3D, TUBA3E, TUBA4A, TUBB, TUBB2A, TUBB3, TUBB4A, TUBB4B, TUBB6, TUFM, TXLNA, TXN, TXNRD1, TYK2, TYMP, U2AF1, U2AF1L4, UBA1, UBA3, UBA52, UBAP2L, UBB, UBC, UBE2L3, UBE2L5, UBE2N, UBE2O, UBQLNL, UCHL1, UFM1, UGDH, UNC45A, UQCRC1, UQCRC2, USH2A, USO1, USP14, USP25, USP26, USP36, USP39, USP5, UTS2, VAPA, VAPB, VARS1, VCL, VCP, VDAC1, VDAC2, VDAC3, VEPH1, VPS35, VSNL1, VTA1, VWA8, WARS1, WASHC2A, WASHC2C, WDR1, WDR19, WDR3, WDR44, WDR87, WNT8A, XIRP2, XPNPEP1, XPNPEP3, XPO1, XRCC1, XRCC5, XRCC6, XRN1, YBX1, YBX2, YBX3, YWHAB, YWHAE, YWHAG, YWHAH, YWHAQ, YWHAZ, ZBED11, ZBED8L, ZC3H15, ZFP90, ZKSCAN7, ZNF219, ZNF25, ZNF343, ZNF35, ZNF462, ZNF488, ZNF490, ZNF516, ZNF536, ZNF609, ZNF667, ZNF852, ZNG1B, ZNG1C, ZNG1E, ZNG1F, ZSWIM8
